Paper: PMC12017480
Source: Rummagene, which extracts columns of genes from supplementary tables. Genes are given as human symbols even where the study used another organism, and not in the table's order.

Column: pone.0319055.s002.xlsx-Table_S2-Table_S2_Detailed_list_of_210_DEGs_based_on_GSE43525_dataset
Genes (162): INSR, SMG7, OAS1, ACOX1, RPL10A, SLC60A2, HBP1, TMEM165, OSBPL9, SELL, FHIP2A, EIF3E, GRN, PRMT5, SLC40A1, MX1, LGALS1, CAB39, IFIT2, EXOC6, RCSD1, YIPF4, HSPA1A, SLC16A12, LUZP4, NCOA2, CHD7, TRIM23, ORM2, MAZ, CMTM2, IFNGR1, MGAM, GPR27, SNRK, RPF2, PELO, EVI2B, ABCG1, RRM2B, IFI16, GPR160, PAM, DYSF, BTD, ADAM10, IFIT1, HMGCR, FLI1, COX19, DGAT2, SORL1, TFAM, CEP70, PLXNC1, MTMR10, SLC49A4, SHCBP1, NLRC4, NUP214, IL18R1, SYNJ2BP, RALBP1, LMO4, AOAH, HAUS4, MSRB1, TLR8, TP53INP1, ATP11B, H2BC5, PGM2, S100A10, ALDH9A1, DHRS7, IL18RAP, TDRD7, RBP7, MAP3K2, FAM3D, SNX18, PDIA2, TLR1, SRXN1, HFE, RGS18, SLC26A8, ARPC5, PRCP, RSBN1L, RPS20, HIP1, PPA1, CST2, TMEM156, SMNDC1, PGLYRP1, CAT, TAMALIN, OSBPL8, RPS4Y2, NQO2, ADARB2, LILRA2, ZNF185, HLA-DMB, SP3, NOP53, P2RY10, ATP6V1B2, LMAN1L, CPD, XTBD1, VNN2, EBPL, NDUFB2, ANXA2, GPR141, AIM2, F2RL1, ORM1, CCNJL, EIF2AK2, SKAP2, SLA, SSH2, HEBP2, TLE4, KCNJ15, CIRSR, ASNSD1, MME, SCAF11, CYP27A1, PDZD8, BTBD10, CCPG1, EPHB4, GSTP1, AKTIP, SEZ6L, PPP1R3D, STAG2, ANXA1, MSL3, TXNRD1, BLTP3B, PARP4, DOCK8, EIF1AY, PRKAR1A, TBL1XR1, HLA-DMA, AP3B1, IFIT5, HLA-DRB4, MYBPC2, APRT, SYNE2, MNDA, RPL4, DHRS9
